Paper: PMC13772475
Source: Rummagene, which extracts columns of genes from supplementary tables. Genes are given as human symbols even where the study used another organism, and not in the table's order.

Column: 40364_2026_1039_MOESM1_ESM.xlsx-S2_-_Variant_Calls-Unnamed_1
Genes (37): ALK, ANKRD11, ARID1A, ASXL1, BCL10, BLM, CARD11, CD58, CDH1, DNMT3A, DUSP22, EPCAM, FAS, GATA3, HDAC4, IGLL5, INHA, JAK1, KMT2D, MYH11, NFKB1, NOTCH1, NOTCH2, NR4A3, PLCG1, PLCG2, PRDM1, PTPN1, RAD50, RPS6KB2, SETD2, SH2B3, SOCS1, STAT3, TBL1XR1, TET2, TP53

Column: 40364_2026_1039_MOESM1_ESM.xlsx-S5_-_DE-Unnamed_3
Genes (92): ABTB3, ADCY1, ADGRG2, ALK, ALOX15, ALPK2, ANKFN1, ANKRD33B, ANXA3, APBA1, APOB, ASGR1, BCAS1, BMP5, C1orf94, C4BPB, CADM1, CALN1, CARD14, CASQ1, CCND2, CD160, CD300C, CD80, CFAP91, CHIT1, CNTNAP1, COL4A6, COL6A6, COL9A2, CPNE4, CRACDL, CRLF2, CRTAC1, CSMD2, CXCL8, DDX4, DGKB, DMBX1, DNAJC5B, DRAXIN, FRAS1, FREM2, GAD1, GREB1, GRIK4, HLA-DQA2, HLA-DQB2, HMGN5, HTRA3, IGSF11, IL1RAP, ILDR2, ITIH1, KIF5C, KLHL32, KNDC1, MATN4, MEOX1, MINAR2, MPO, MSC, MYH6, MYO3B, NOX5, NRCAM, NTNG2, OCA2, PCOLCE2, PEG10, PLAAT1, POPDC3, PPP2R2C, PRF1, RORB, SLC13A4, SLC15A1, SLC35F3, SLC4A10, SLCO4A1, SMIM43, TBX21, TDRD9, TERT, TEX14, TEX29, TIAM2, TIMP4, TSHR, TTBK1, VAX2, WNT10A
